Paper: PMC11830005
Source: Rummagene, which extracts columns of genes from supplementary tables. Genes are given as human symbols even where the study used another organism, and not in the table's order.

Column: 41598_2025_90247_MOESM2_ESM.docx-0-Tag
Genes (80): ABI3BP, ADAMTS1, ALPL, ANXA1, APOBEC3C, ARL4C, ATF3, BTG2, C1R, C1orf162, CCDC80, CCR1, CD14, CD163, CD248, CD69, CD74, CD93, CEBPB, CLCA2, CXCR4, CYP1B1, DCN, FABP4, FAM20A, FBLN1, FCER1G, FDCSP, FGL2, FOLR2, FOSB, FSTL1, GADD45B, GDF15, GEM, GFPT2, HCST, HMOX1, IFI16, IGF1, KLF2, KLF6, KRT14, KRT5, LGMN, LYVE1, LYZ, MCL1, MDM2, METRNL, MFAP5, MMP2, MRC1, MS4A4A, MT1A, MT1M, MT2A, NABP1, NAMPT, NFIL3, OSMR, PLEK, PTP4A1, PTX3, RASD1, RGS1, S100A8, SAMHD1, SDCBP, SERPINE1, SGK1, SLC2A3, SPRY1, STAB1, TGFBR2, TYMS, VGLL3, VSIG4, ZFP36, ZMAT3

Column: 41598_2025_90247_MOESM2_ESM.docx-0-ENSG
Genes (79): ABI3BP, ADAMTS1, ALPL, ANXA1, APOBEC3C, ARL4C, ATF3, BTG2, C1R, C1orf162, CCDC80, CCR1, CD14, CD163, CD248, CD69, CD74, CD93, CEBPB, CLCA2, CXCR4, CYP1B1, DCN, FABP4, FAM20A, FBLN1, FCER1G, FDCSP, FGL2, FOLR2, FOSB, FSTL1, GADD45B, GDF15, GEM, GFPT2, HCST, HMOX1, IFI16, IGF1, KLF2, KLF6, KRT14, KRT5, LGMN, LYVE1, LYZ, MCL1, MDM2, METRNL, MFAP5, MMP2, MS4A4A, MT1A, MT1M, MT2A, NABP1, NAMPT, NFIL3, OSMR, PLEK, PTP4A1, PTX3, RASD1, RGS1, S100A8, SAMHD1, SDCBP, SERPINE1, SGK1, SLC2A3, SPRY1, STAB1, TGFBR2, TYMS, VGLL3, VSIG4, ZFP36, ZMAT3

Column: 41598_2025_90247_MOESM3_ESM.docx-1-Gene_symbols
Genes (27): ABI3BP, ARL4C, BTG2, CCDC80, CD14, CD248, CD93, DCN, FDCSP, FOSB, GADD45B, GEM, GFPT2, IGF1, KLF6, KRT14, MMP2, MS4A4A, NABP1, NFIL3, PLEK, PTP4A1, PTX3, RASD1, SGK1, SPRY1, ZFP36

Column: 41598_2025_90247_MOESM4_ESM.xlsx-gene_drug-Supplementary_Table_S4_Drug-target_association_targeting_radiation-associated_genes_in_breast_cancer
Genes (20): ABI3BP, BTG2, CCDC80, CD14, CD248, CD93, DCN, FOSB, GADD45B, IGF1, KLF6, MMP2, MS4A4A, PLEK, PTX3, RASD1, SGK1, SPRY1, TMED7, ZFP36
